Paper: PMC7698745
Gene lists read by software from the paper's tables and supplementary files (Rummagene). Names were converted to human gene symbols, whatever the organism studied; row order is not kept.

Column: pharmaceutics-12-01107.nxml--No
Caption: achieved. Equilibrium solubility/drug loading of CUR and THQ in various formulations is presented in **Table 2**  Equilibrium solubility of curcumin (CUR) and thymoquinone (THQ estimated from BSO) in various SNEDDS/Bio-SNEDDS formulations (n = 3, mean ± SD)F1F2F3F4F5F6F7
Genes (5): ATP5PF F2 F3 F5 F7
